Paper: PMC6692500
Gene lists read by software from the paper's tables and supplementary files (Rummagene). Names were converted to human gene symbols, whatever the organism studied; row order is not kept.

Column: 41467_2019_11451_MOESM3_ESM.xlsx-Supplementary_Data_3-Unnamed_1; 41467_2019_11451_MOESM7_ESM.xlsx-Supplementary_Data_7-Unnamed_14
Caption: Supplementary Dataset 3
Genes (30): ABHD12B ADH1B AHR BDNF BRINP1 CABCOCO1 CHST10 CYP1A1 CYP2A6 DCDC1 DCTPP1 FGF21 FTO GCKR HTR4 KCTD13 LRRN2 MLIP MLLT10 MLXIPL NEGR1 NRXN3 PKHD1 PLCL1 PRKD1 RARB SCN2A SIX6 STK24 XPO1

Column: 41467_2019_11451_MOESM8_ESM.xlsx-Supplementary_Data_8-Unnamed_14; 41467_2019_11451_MOESM4_ESM.xlsx-Supplementary_Data_4-Unnamed_1
Caption: Supplementary Dataset 8
Genes (9): ADRA2C AHR CHCHD3 CYP1A1 FKBP8 PPP3R1 SACK1B SLC4A7 TMEM107

Column: 41467_2019_11451_MOESM19_ESM.xlsx-Supplementary_Data_19-Unnamed_4
Caption: Supplementary Dataset 19
Genes (14): FARP1 FNDC4 FUT2 IZUMO1 MAMSTR MLXIPL NRBF2 NTN5 PPCDC RASIP1 SCAMP2 SCAMP5 TRIM72 UPB1
